Paper: PMC8465757
Source: Rummagene, which extracts columns of genes from supplementary tables. Genes are given as human symbols even where the study used another organism, and not in the table's order.

Column: cells-10-02359.nxml--Human_Homologue
Caption: suggesting that inhibiting glucose transporter FGT-1 could counteract the adverse effects of glucose intake (**Table 1**)  List of genes that alter the lifespan in C. elegans and mammalsLoss of FunctionINSRSLC2A4FOXONrf2TFEBSREBPMED15PPARαHNF4AXBP1
Genes (6): HNF4A, INSR, MED15, SLC2A4, TFEB, XBP1
